Paper: PMC7252584
Gene lists read by software from the paper's tables and supplementary files (Rummagene). Names were converted to human gene symbols, whatever the organism studied; row order is not kept.

Column: v1.xml-Table_3-Unnamed_0
Genes (9): KRT10, KRT72, RUNX1, KRT14, KRT19, HOXA11, PGR, TP63, ESR1

Column: v1.xml-Table_4-Unnamed_0; v1.xml-Table_5-Unnamed_0
Genes (10): RUNX1, ESR1, PGR, HOXA11, KRT10, AR, KRT14, TP63, KRT72, KRT19
